Paper: PMC10625289
Gene lists read by software from the paper's tables and supplementary files (Rummagene). Names were converted to human gene symbols, whatever the organism studied; row order is not kept.

Column: 13287_2023_3552_MOESM1_ESM.docx-2-analyte
Caption: samples from 35 patients undergoing PAO to treat hip dysplasia were used. Bone from **1**  Additional file 1. Supplementary tables and figure
Genes (7): CCL2 HGF IL6 KITLG TIMP2 TNFRSF11B VEGFA
